Paper: PMC3723930
Gene lists read by software from the paper's tables and supplementary files (Rummagene). Names were converted to human gene symbols, whatever the organism studied; row order is not kept.

Column: nihms474977.nxml--Nearby_genes
Caption: (UPENN) TGCT scan (Online Methods). Allelic ORs for known loci are shown in Supplementary **Table 1**  Meta-analysis identified novel loci associated with testicular germ cell tumorHPGDS4q22.2MAD1L17p22.3RFWD316q22.3TEX1417q22PPM1E
Genes (5): HPGDS, MAD1L1, PPM1E, RFWD3, TEX14
